Paper: PMC6044369 (part 2 of 3)
Source: Rummagene, which extracts columns of genes from supplementary tables. Genes are given as human symbols even where the study used another organism, and not in the table's order.

Column: oncotarget-09-29162-s002.xlsx-TableS4C_Gene_cellular_location-Unnamed_4
Caption: 13X sequence coverage for the normal sample, with a fragment coverage at approximately 21X (**Supplementary Table 1A**)
Genes (86): ABCD3 ACADM ACADSB ADHFE1 AFG1L ALDH4A1 ALDH6A1 ALDH7A1 ALKBH7 ARMC1 ARMC10 BCKDHB BCL2L13 CASP9 CCDC90B CHMP2B CLPX COQ9 CSDE1 D2HGDH DBT DHX32 ECH1 ECHDC3 ECHS1 ETFB ETHE1 FECH GCDH GFM1 GHITM GOLPH3 GSK3B HIBCH HMGCL HSD17B10 HSPA1L IVD KIF1B L2HGDH LYPLA1 MAP2K1 MAPK14 MARCHF5 MAT2B MCCC1 MCCC2 ME1 MFN1 MIPEP MMUT MRPL54 MSRA MTCH1 NBR1 NDUFA10 NDUFB3 NDUFS1 NDUFS2 NIPSNAP2 NLN NMNAT3 PARK7 PDK3 PMPCB POLDIP2 PRKCA RAB11A RAB11B RHOT1 RNF5 SARM1 SDHA SH3GLB1 SLC25A17 SLC25A24 SLC25A35 SLC25A42 SLC25A46 SRC TOMM70 TUSC2 UQCR10 VPS13C WWOX YME1L1

Column: oncotarget-09-29162-s002.xlsx-TableS4C_Gene_cellular_location-Unnamed_5
Caption: 13X sequence coverage for the normal sample, with a fragment coverage at approximately 21X (**Supplementary Table 1A**)
Genes (163): ACAP2 AGFG1 AHNAK AKTIP ALKBH7 AMFR ANXA7 AP3M1 ARCN1 ARFGAP3 ARL1 ARL6 ARL8B ARRB1 ATG4A ATP6V0A1 ATP6V0A2 ATP6V1B2 ATP6V1C1 ATP6V1D ATP6V1F ATP6V1H B4GALT5 C6orf89 CACNA1G CALM2 CCDC47 CD164 CHMP1A CHMP2A CHMP2B CHMP4B CHMP5 CHMP7 CHUK COG3 COG6 COPB1 CUL3 DLG1 DNAJC3 DTNBP1 DYM EFR3A EPS15 EPS15L1 EXT2 FADD FCHO2 FIG4 FKTN GABARAP GABARAPL2 GDAP2 GNA13 GNAI3 GNPTAB GOLGA7 GOLPH3 GOLPH3L GORASP2 GSK3B HACE1 INSIG2 LAMP1 LAMP2 LMBRD1 LNPK LRP6 MAGT1 MAP3K7 MARCHF6 MFN1 MTCH1 NAPA NDFIP1 NDUFA10 NDUFB3 NDUFS1 NDUFS2 NEU1 NOTCH2 NUP54 NUP98 PARK7 PDCD10 PEX3 PJA2 PLEKHB2 PMPCB PPP2R2A PPP6R3 PRKCA RAB11A RAB11B RAB18 RAB1A RAB21 RAB22A RAB23 RAB3GAP2 RAB5A RAB5B RAB7A RAB8A RABGEF1 REEP3 RHOT1 RNF5 RRAGC RTN4 RXYLT1 SAR1B SCAMP1 SCARB2 SDHA SEC13 SEC22A SEC22B SEC23IP SEC63 SEL1L SERINC3 SH3GLB1 SLC25A46 SLC35A5 SLC36A1 SNX1 SNX13 SNX17 SNX4 SPCS1 SPPL2A ST8SIA6 STAM STAM2 STX5 STX7 STX8 SYTL4 TGOLN2 TMEM167B TMEM43 TMEM59 TMEM9B TOMM70 TSG101 UBXN1 UBXN2B UQCR10 VAMP3 VAMP7 VAPA VCPIP1 VPS26A VPS41 VPS4B VPS8 VTA1 WDR11 WDR19 WDR41 ZFYVE16

Column: oncotarget-09-29162-s002.xlsx-TableS4C_Gene_cellular_location-Unnamed_6; oncotarget-09-29162-s002.xlsx-TableS4C_Gene_cellular_location-Unnamed_8
Caption: 13X sequence coverage for the normal sample, with a fragment coverage at approximately 21X (**Supplementary Table 1A**)
Genes (38): ACIN1 AKAP8 BRIX1 CA9 DDX18 DDX21 DDX51 DGCR8 DHX37 DTL EME1 EXOSC2 KIF20B KRI1 LYAR MNX1 MUS81 MYC NOC4L NSUN5 PARP2 PNKP POLR1G POP1 RASL11A RBBP6 RRP8 SIRT6 SIRT7 SMC2 SURF2 TAF1C TBL3 TFIP11 TIMELESS TRIM41 UTP3 ZNF346

Column: oncotarget-09-29162-s002.xlsx-TableS4C_Gene_cellular_location-Unnamed_7
Caption: 13X sequence coverage for the normal sample, with a fragment coverage at approximately 21X (**Supplementary Table 1A**)
Genes (219): ACIN1 ADPRS AHCTF1 AKAP8 AKAP8L ANKRD12 ANLN ARMC7 ASPM ASXL1 ATAD2 ATF4 ATP23 ATR ATXN2L AURKB BCL11B BMP5 BRAT1 BRCA1 BRIX1 CA9 CAD CBX8 CDC25C CDC6 CDKN2C CEBPZ CENPO CEP152 CEP290 CHEK2 CHTF18 CLASRP CLK2 CLSPN CPSF1 CREBZF CRTC2 CXXC1 DARS2 DDX18 DDX21 DDX39B DDX41 DDX51 DEK DENND4B DGCR8 DGKQ DHX16 DHX37 DHX58 DNAJC2 DTL DXO E2F1 E4F1 EDNRB EFNA1 ELP5 EME1 ERCC2 ERCC6L ESRP2 EXOSC2 FAM111A FAM193B FANCA FDPS FGF4 FIGNL1 FOXL1 FYRD1 GATA5 GDF9 GEN1 GLI4 GMEB2 GPATCH8 GSDMD GTF2H4 HAUS3 HECTD3 HELB HMGN1 HNRNPH1 HOXA1 HOXA5 HOXA6 HOXB3 HOXB4 HOXB5 HOXB6 HOXD3 HOXD4 KIF20B KRI1 LBX2 LOXL2 LUC7L LYAR MAGOHB MBD3 MED8 METTL17 METTL22 MIER2 MNX1 MTA1 MUS81 MUTYH MYC MZF1 NEIL1 NFRKB NKAP NOC4L NR1I3 NRDE2 NSUN5 NTHL1 NUCKS1 NXF1 OGG1 ONECUT2 OSM PABPN1 PAN2 PARP2 PAXBP1 PAXIP1 PHC1 PHRF1 PIDD1 PIF1 PNKP PNN POLA2 POLD3 POLE POLR1G POP1 POU2F1 PRDM15 PRPF39 PRPF6 PYGO2 RAD52 RAD54L RASL11A RBBP6 REC8 RECQL4 REST RING1 RRP8 SALL2 SDR39U1 SETDB1 SFMBT1 SFSWAP SHMT2 SIRT6 SIRT7 SIX5 SMC2 SMC4 SMC6 SNAPC4 SNRNP27 SNRNP70 SPRY1 SPRY2 SRRT SRSF11 SRSF4 SRSF7 SURF2 TAF1C TARBP1 TBL3 TFAP4 TFCP2 TFIP11 THOC5 TIA1 TICRR TIMELESS TNIP2 TNNI2 TONSL TRIM25 TRIM41 TRIM45 TRMT1 TRMU TSC2 U2SURP UTP3 WDR62 WDR83 WFS1 XRCC3 ZBTB38 ZBTB48 ZCCHC8 ZMYND15 ZNF16 ZNF189 ZNF202 ZNF205 ZNF263 ZNF276 ZNF292 ZNF346 ZNF513 ZNF621 ZNF782

Column: oncotarget-09-29162-s002.xlsx-TableS5A_MYC_target_FPKM-Table_S5A_FPKM_values_of_MYC_target_genes_Related_to_Figure_5A
Caption: 13X sequence coverage for the normal sample, with a fragment coverage at approximately 21X (**Supplementary Table 1A**)
Genes (124): ACADM ACHE AHCTF1 ANAPC5 ANLN AQR ARL1 ARPP19 ASAH1 ASXL1 ATAD2 ATP23 ATP6V1D AURKB AZIN1 BCKDHB BCL11B BRIX1 CAD CALM2 CASP9 CCHCR1 CCNC CD164 CDC6 CDKL3 CEPT1 CRADD CREBL2 CSDE1 CUTA DDX18 DDX21 DHX37 DHX58 DTL DYNC2I2 EIF5B EXOSC2 FANCA FECH FKBP2 FLAD1 FXR1 GABARAP GEN1 GLI4 GNS GOLPH3 GSK3B GTSE1 KPNA3 LAMP1 LANCL1 LATS1 LYAR MAP4K5 MAPRE1 MAT2B MBD3 MCCC2 MIS18BP1 MKLN1 MRPL19 MUS81 MUTYH MYC NBEAL2 NBR1 NDUFB3 NDUFS1 NSUN5 NUP54 OGG1 PABPN1 PCMT1 PDCD10 PDK3 PDPK1 PEX3 PIAS1 PMPCB POLE POLR1G POLR3K POP1 PPFIA1 PPP1CB PRKAG1 RAB11A RAB1A RAB3A RAB3GAP2 RAB8A RABGEF1 RAD54L RXYLT1 SH3GL2 SHMT2 SMC2 SMC6 SNRNP70 SQSTM1 SRSF7 STX7 TCF12 THAP12 TIMELESS TOR3A TRAFD1 TRMT1 TSEN34 TUSC2 TXNRD2 UBE2K UBL3 UBXN1 UPRT UQCR10 USP4 VAPA WDR62 ZBTB38 ZBTB48

Column: oncotarget-09-29162-s002.xlsx-TableS5A_MYC_target_functions-Table_S5A_Enriched_functions_of_MYC_target_genes_Related_to_Figure_5A
Caption: 13X sequence coverage for the normal sample, with a fragment coverage at approximately 21X (**Supplementary Table 1A**)
Genes (14): AHCTF1 ANLN ATAD2 AURKB BRIX1 CCHCR1 CDC6 EXOSC2 FLAD1 GEN1 POLR1G SMC2 SMC6 SRSF7

Column: oncotarget-09-29162-s002.xlsx-TableS5A_MYC_target_functions-Unnamed_1
Caption: 13X sequence coverage for the normal sample, with a fragment coverage at approximately 21X (**Supplementary Table 1A**)
Genes (14): AHCTF1 BRIX1 DDX18 DDX21 DHX37 EIF5B EXOSC2 LYAR PABPN1 POLR1G POP1 SNRNP70 SRSF7 TRMT1

Column: oncotarget-09-29162-s002.xlsx-TableS5A_MYC_target_functions-Unnamed_2
Caption: 13X sequence coverage for the normal sample, with a fragment coverage at approximately 21X (**Supplementary Table 1A**)
Genes (8): DTL FANCA MBD3 MUS81 MUTYH OGG1 POLE RAD54L

Column: oncotarget-09-29162-s002.xlsx-TableS5A_MYC_target_functions-Unnamed_3
Caption: 13X sequence coverage for the normal sample, with a fragment coverage at approximately 21X (**Supplementary Table 1A**)
Genes (22): ARL1 ATP6V1D CUTA GABARAP GOLPH3 GSK3B KPNA3 LAMP1 LATS1 MAPRE1 NUP54 PEX3 RAB11A RAB1A RAB3A RAB3GAP2 RAB8A RABGEF1 SQSTM1 STX7 USP4 VAPA

Column: oncotarget-09-29162-s002.xlsx-TableS5A_MYC_target_functions-Unnamed_4
Caption: 13X sequence coverage for the normal sample, with a fragment coverage at approximately 21X (**Supplementary Table 1A**)
Genes (23): ACHE ARL1 ARPP19 AZIN1 CALM2 CREBL2 GABARAP GOLPH3 GSK3B KPNA3 LAMP1 NUP54 PDPK1 PEX3 RAB11A RAB1A RAB3A RAB3GAP2 RAB8A RABGEF1 STX7 TUSC2 VAPA

Column: oncotarget-09-29162-s002.xlsx-TableS5A_MYC_target_functions-Unnamed_5
Caption: 13X sequence coverage for the normal sample, with a fragment coverage at approximately 21X (**Supplementary Table 1A**)
Genes (16): ASAH1 ATP6V1D CD164 GABARAP GNS GOLPH3 LAMP1 NBR1 RAB11A RAB1A RAB3A RAB8A RABGEF1 SQSTM1 STX7 USP4

Column: oncotarget-09-29162-s002.xlsx-TableS5A_MYC_target_functions-Unnamed_6
Caption: 13X sequence coverage for the normal sample, with a fragment coverage at approximately 21X (**Supplementary Table 1A**)
Genes (11): CD164 GOLPH3 LAMP1 NBR1 RAB11A RAB1A RAB3A RAB8A RABGEF1 SQSTM1 STX7

Column: oncotarget-09-29162-s002.xlsx-TableS5A_MYC_target_functions-Unnamed_7
Caption: 13X sequence coverage for the normal sample, with a fragment coverage at approximately 21X (**Supplementary Table 1A**)
Genes (18): ACADM AZIN1 BCKDHB CASP9 CSDE1 FECH GOLPH3 GSK3B MAT2B MCCC2 NBR1 NDUFB3 NDUFS1 PDK3 PMPCB RAB11A TUSC2 UQCR10

Column: oncotarget-09-29162-s002.xlsx-TableS5A_MYC_target_functions-Unnamed_8
Caption: 13X sequence coverage for the normal sample, with a fragment coverage at approximately 21X (**Supplementary Table 1A**)
Genes (19): ARPP19 CALM2 CCNC CREBL2 GSK3B LATS1 MAP4K5 NBR1 PDCD10 PDPK1 PIAS1 PRKAG1 RAB1A RAB3GAP2 RABGEF1 SQSTM1 UBE2K UBXN1 USP4

Column: oncotarget-09-29162-s002.xlsx-TableS5A_MYC_target_functions-Unnamed_9
Caption: 13X sequence coverage for the normal sample, with a fragment coverage at approximately 21X (**Supplementary Table 1A**)
Genes (11): CALM2 CCNC CDKL3 GSK3B LATS1 MAP4K5 PDK3 PDPK1 PRKAG1 SQSTM1 UPRT

Column: oncotarget-09-29162-s002.xlsx-TableS5A_MYC_partner_FPKM-Table_S5A_FPKM_values_of_MYC_and_MYC_co-activator_co-reprressor_target_genes_Related_to_Figure_5A_and_Figure_S6B
Caption: 13X sequence coverage for the normal sample, with a fragment coverage at approximately 21X (**Supplementary Table 1A**)
Genes (9): CTNNB1 MAX MXD1 MXD3 MXD4 MYC MYCL MYCN ZBTB17

Column: oncotarget-09-29162-s002.xlsx-TableS5D_Intestinal_signatures-Unnamed_6
Caption: 13X sequence coverage for the normal sample, with a fragment coverage at approximately 21X (**Supplementary Table 1A**)
Genes (164): ANLN ATAD2 ATIC ATR AURKA AURKB BAG2 BARD1 BBS7 BCL7A BLM BRCA1 BUB1 BUB1B CCDC14 CCNA2 CCNE1 CCNF CD55 CDC6 CDC7 CDCA2 CDCA5 CELSR2 CENPE CENPI CENPN CEP55 CHAF1B CHEK1 CHTF18 CKAP2L CLSPN CRTAC1 CYP39A1 DACH1 DCK DCTD DEPDC1 DIAPH3 DNAH11 DNAJC18 DOCK4 DTL DUS4L ESCO2 EXO1 EXOSC2 EXOSC8 FBXL7 FEN1 FIGNL1 FIRRM FOXM1 GEMIN4 GEMIN5 GINS2 GINS3 GSTCD HELLS HMMR HROB IGF1R ILF3 INTU IQGAP3 KBTBD6 KCNN4 KIF11 KIF22 KIFC1 LAMC1 LIG1 LYAR MBD4 MCM2 MCM3 MCM4 MCM5 MCM7 MCM8 MDN1 MELK MITF MPHOSPH9 MYB MYBL2 MYC MYO5A NAP1L1 NCAPD2 NCAPG2 NCAPH NDE1 NEK2 NETO2 NEXN NUF2 NUP133 NUP85 NUSAP1 PAICS PALB2 PBX3 PFAS PGM2L1 PLAGL1 PLK1 POLA1 POLD1 POLI POLR1E PRKD3 PRR11 PSIP1 QTRT1 RAD18 RAD51 RAD51AP1 RAD51C RAD54B RAD54L RASA3 RCC2 RFC3 RPA2 RPP40 RPUSD2 RRM1 RRM2 SACS SCML2 SGO1 SGO2 SLC12A2 SLC39A8 SMC2 TACC3 TBC1D19 TBC1D4 TCF19 TIMELESS TIMP3 TK1 TMEM107 TOPBP1 TPX2 TRAIP TSPAN12 TUBB TUBE1 UBE2T UHRF1 UNG UTP15 VRK1 WDHD1 WDR35 XRCC2 ZNF275 ZNF367 ZNF473 ZNF704 ZNRF3

Column: oncotarget-09-29162-s002.xlsx-TableS5D_Intestinal_signatures-Unnamed_12
Caption: 13X sequence coverage for the normal sample, with a fragment coverage at approximately 21X (**Supplementary Table 1A**)
Genes (41): ACE2 ANPEP CD36 CLIC5 EGLN3 EMP1 ENPP3 F3 FMO5 FRMD3 GDA GDPD2 IGSF9 IL18 KRT20 LRRC19 MAFB MALL MME OAS3 OSGIN1 PAPSS2 PCK1 PFKP PLEKHG6 RAB30 RHOC SLC13A1 SLC15A1 SLC23A1 SLC26A3 SLC26A6 SLC2A5 SLC30A10 SLC6A19 SLC9A3 SLITRK6 ST3GAL4 SYNPO TREH VWA1

Column: oncotarget-09-29162-s002.xlsx-TableS5F_Crypt_signatures-Table_S5F_Genes_and_their_FPKM_values_of_crypt_top_bottom_signatures_Related_to_Figure_5F
Caption: 13X sequence coverage for the normal sample, with a fragment coverage at approximately 21X (**Supplementary Table 1A**)
Genes (242): AAK1 ABCB1 ABCG1 ABCG2 ABHD5 ACE2 ACHE ACOX1 ADM ALDOB ALDOC ALOX5 AMACR AMFR ANPEP AREG ARL4A ARSA ATF3 ATP1B3 ATP6V0D1 B2M BCAS1 BCL10 BDKRB2 BIRC3 BMP2 CA12 CA4 CARD9 CCNG2 CDA CDH1 CDKN1A CGN CIT CLCN2 CLDN3 CLDN4 CLDN7 CLIC5 COBL COL17A1 CRACD CRYBG2 CTDSP2 CTSE DAPK2 DEDD2 DEFB1 DHRS9 DOCK5 DPP3 DSC2 DST DUSP5 DYRK2 EDN2 EDN3 EFNA1 EGLN3 ELF3 ELF4 EMP1 ENPP1 EPHA2 EPS8 EPSTI1 F2RL1 F3 FBXO32 FGL1 FHL2 FMO5 FOSL2 GCNT3 GDA GDPD2 GGA2 GK GNG12 GPA33 GTF2H5 GUCA2A GZMA H1-2 HDAC9 HK2 HMOX1 HNF4A HPGD HS6ST1 HSD17B2 IGSF3 IGSF9 IL2RG ISG20 IVNS1ABP JPT1 JUNB JUND KATNA1 KCNK1 KMO KRT19 LAMB3 LAMC2 LARGE1 LHFPL2 LIPH LITAF LMO7 LPIN2 LRP4 LRRC19 MAP1B MAP1LC3B MAP2K5 MAPK6 MELTF MEN1 MEP1A MGAT4A MGLL MICAL2 MME MMP14 MXI1 MYLK NDFIP2 NEDD9 NHERF1 OAS1 OCLN OSTM1 P2RY2 P4HA2 PADI2 PAPPA PARD6B PAX8 PDE1A PDE9A PDGFA PDXP PEX26 PHC3 PI3 PKIB PLA2G7 PLAAT4 PLAC8 PLAUR PLCD1 PLEKHA7 PLOD2 PLXNA2 PPM1A PRAP1 PRDX6 PRKCD PRSS12 PRSS23 PTPRD PTPRH PTPRR RABEP1 RECQL5 RFK RGS13 RHOC RHOF RHOG RHPN2 RIGI RIOK3 RNF103 RNF152 ROPN1L SCNN1A SEC23A SEMA6D SFN SGCD SGPP2 SIRT6 SLC1A1 SLC20A2 SLC22A5 SLC25A23 SLC25A25 SLC26A2 SLC2A1 SLC30A10 SLC36A1 SLC3A1 SLC40A1 SLC49A4 SLC6A19 SLC9A1 SLC9A2 SMAD3 SMPD1 SMPDL3A SOX17 SP1 SPINT1 SPINT2 SPRED2 SRI SYTL5 TAX1BP3 TBC1D1 TCF7L2 TCN2 TENT5A TESK2 TFF1 THBS1 TINAG TJP3 TLR3 TMPRSS2 TNFAIP8 TNFSF10 TNKS2 TP53INP1 TP53INP2 TPK1 TST UACA UGCG UGP2 USP2 VAMP8 VASP VDR VILL VIPR1 XRN1 YPEL1 ZNF219

Column: oncotarget-09-29162-s002.xlsx-TableS5F_Crypt_signatures-Unnamed_3
Caption: 13X sequence coverage for the normal sample, with a fragment coverage at approximately 21X (**Supplementary Table 1A**)
Genes (183): ADAMTS1 ALDH1A1 ALDH1B1 ALG8 AMT ANAPC1 ANGPTL1 ANXA13 ARID5B ATIC ATOH8 ATP11A AURKB B4GALT2 BEX3 BST1 BYSL CACNA2D2 CAP2 CCNA2 CCNB2 CDC20 CDC25C CDC6 CDC7 CDCA3 CDCA5 CDK4 CDK6 CDKN3 CENPA CENPE CHEK1 CHRDL1 CLU COG4 COL12A1 DDX20 DDX28 DEPDC1 EBPL EEF1A1 ELAPOR1 EPHB2 EPHB3 EPHB4 EXO1 EXOSC5 FBN1 FEN1 FHOD3 FLRT2 FMOD FN1 FOXM1 FYN GAB1 GCG GMNN GPC4 GREM1 GREM2 GYG2 HPS3 HUNK IARS1 IL17RB IMPDH2 IQGAP3 ITGB3BP KCNMB1 KCNN4 KIF14 KIF5C LBR LRIG1 LSM8 MAD2L1 MAGEF1 MAL MCM3 MCM6 MELK MKI67 MLPH MRPL1 MRPL24 MRPL3 MRPS2 MTHFD1 MTR MUC5B MYBL2 MYC MYL9 MYO9A NAV3 NEK2 NEXN NHS NR2C2 NUP35 NUSAP1 OGN OLFM4 OXCT1 PAFAH1B3 PAICS PCDH7 PEMT PGAP1 PGM5 PKMYT1 PLCB4 PLK1 POLR1C PRELP PRRX1 PTPN21 PTPRO PYCR1 RACK1 RAD51 RAD54B RCN1 RERG RFC3 RFC4 RGMA RPL10A RPL21 RPL35 RPL5 RPL7A RPS19 RPS3 RPS5 RPS8 RPS9 RRM2 RUVBL1 SCML2 SFRP1 SFXN4 SH3BP4 SLC12A2 SLC38A5 SLC39A8 SMARCA4 SMOC2 SMTN SPINK1 SPRY1 SSX2IP STK33 SULF1 SYNCRIP SYNPO2 SYTL2 TAGLN TARBP1 TCF19 TESMIN TFCP2 TIMP3 TK1 TLE2 TOP2A TP53 TP53I11 TPX2 TRAP1 TRIP6 TTK TYMS UBA52 UBE2C VPS41 WFDC2 ZNF10 ZNF185 ZNF367 ZWINT

Column: oncotarget-09-29162-s002.xlsx-TableS6E_Redox_proli_genesets-Unnamed_2
Caption: 13X sequence coverage for the normal sample, with a fragment coverage at approximately 21X (**Supplementary Table 1A**)
Genes (29): ABCB1 ABL1 ACLY ACOX1 ACTR2 ACVR1 ADH4 ADH5 ADM ADPGK AIFM1 AK2 AKAP8 ALDH1A3 ALOX5AP ANLN APOA4 ARHGEF10 ARID3A ASPDH ATM ATP12A BCS1L CAT CBR3 CCS CDC45 CHMP2A GCLC

Column: oncotarget-09-29162-s002.xlsx-TableS6E_Redox_proli_genesets-Unnamed_3
Caption: 13X sequence coverage for the normal sample, with a fragment coverage at approximately 21X (**Supplementary Table 1A**)
Genes (31): ABCG2 ACAT1 ACO1 ACTR1A ACTR3 ACVR1B ADNP2 AGPS AHCY AIFM3 AK3 AKAP8L ALDOA ANP32E AQP4 ARHGDIB ATM ATP4A AURKA BABAM1 CAT CBR4 CHCHD4 CHMP4B CLIC2 CP CRYL1 CYB5R4 DNA2 GCLM UQCC3

Column: oncotarget-09-29162-s002.xlsx-TableS6E_Redox_proli_genesets-Unnamed_4
Caption: 13X sequence coverage for the normal sample, with a fragment coverage at approximately 21X (**Supplementary Table 1A**)
Genes (32): ACO2 ADM ADPRS AHCTF1 AIFM1 AKAP8 ALDH1A3 ALDOA ALDOB APEX1 ASF1A ASF1B ATP4B AURKA AURKB BACH1 BLM BMAL1 CBR3 CDCA5 CHMP7 COX10 COX14 CRYZ CYGB CYP1B1 DCXR DNAJC10 GGT1 GINS1 GLUD1 GPX1

Column: oncotarget-09-29162-s002.xlsx-TableS6E_Redox_proli_genesets-Unnamed_5
Caption: 13X sequence coverage for the normal sample, with a fragment coverage at approximately 21X (**Supplementary Table 1A**)
Genes (33): ADORA2B ADRA1B AGER AKAP8L ALDH5A1 ALDOC ALKBH4 ANGPT2 ASF1B ATAD2 ATP5F1A AURKC BAX BCAT1 BRCA1 CAMP CBR4 CHMP1A CLASP1 CLOCK COQ6 COX15 CS DECR1 DERA ENOX2 EPX FTH1 GINS2 GPX1 GPX2 HADH TIMM21

Column: oncotarget-09-29162-s002.xlsx-TableS6E_Redox_proli_genesets-Unnamed_6
Caption: 13X sequence coverage for the normal sample, with a fragment coverage at approximately 21X (**Supplementary Table 1A**)
Genes (32): AIF1 AK2 AK3 AKAP9 ALDH9A1 ANK3 APEX1 ATAD2 ATIC ATP5F1B BIRC2 BPGM BRCC3 BRD4 BTG2 CLASP2 COX4I1 CRY2 CRYM CYBA DHFR DLAT ERO1A FKBP1B FMO1 FTL GPX2 GPX3 HPGD LIG1 NCAPD2 PET100

Column: oncotarget-09-29162-s002.xlsx-TableS6E_Redox_proli_genesets-Unnamed_7
Caption: 13X sequence coverage for the normal sample, with a fragment coverage at approximately 21X (**Supplementary Table 1A**)
Genes (32): AIFM1 AK3 ALDOA ALMS1 ANLN AOX1 ATP5F1C ATR AURKA BABAM2 BHLHE40 BIRC3 CACUL1 COA6 COX4I2 CRYZ CTDP1 CYB5R3 CYBB DHFR DHTKD1 DLD ERO1B FMO2 GCLM GLRX2 GPX3 GPX4 NCAPD3 PCNA RGCC SIRT1

Column: oncotarget-09-29162-s002.xlsx-TableS6E_Redox_proli_genesets-Unnamed_8
Caption: 13X sequence coverage for the normal sample, with a fragment coverage at approximately 21X (**Supplementary Table 1A**)
Genes (33): AKR1B1 ALDH1A1 APC ARPP19 ATP5F1D AURKA AURKB BDH2 BHLHE40 BIK BIRC5 BRSK1 CAMK2A CNOT11 COX5A CRYZL1 DAO DDIT3 DLAT DLST EPS8 FASN G6PD GFER GLRX GPX4 GPX5 GSR NCAPG NPAS2 RPA4 SIRT2 UQCC2

Column: oncotarget-09-29162-s002.xlsx-TableS6E_Redox_proli_genesets-Unnamed_9
Caption: 13X sequence coverage for the normal sample, with a fragment coverage at approximately 21X (**Supplementary Table 1A**)
Genes (33): AKR1C3 ALDH1A3 ARHGEF11 ATP5F1E AURKA AURKB BARD1 BHLHE41 BIRC7 BNIP3 CAMK2D CARM1 CCNA2 COA1 COX6A1 CRYL1 DDO DECR1 DLD ENO1 FH GCK GLRX GLRX2 GPX6 GRHPR GSR GSTA2 NCAPH PPP2R2D RNF7 RTEL1 SIRT3

Column: oncotarget-09-29162-s002.xlsx-TableS6E_Redox_proli_genesets-Unnamed_10
Caption: 13X sequence coverage for the normal sample, with a fragment coverage at approximately 21X (**Supplementary Table 1A**)
Genes (31): ALDH3B1 ALDOA ARL3 ATP5PB BAG2 BIRC5 BNIP3 BNIP3L CAMK2G CASP2 CDC14B COA3 COX6A2 CRYZ DHFR DNAJC10 ENO2 GLRX2 GPX1 GPX7 GSTA3 GSTZ1 H6PD HMGCR IDH1 KMO NUSAP1 RYR2 SIRT4 SIRT7 SLBP

Column: oncotarget-09-29162-s002.xlsx-TableS6E_Redox_proli_genesets-Unnamed_11
Caption: 13X sequence coverage for the normal sample, with a fragment coverage at approximately 21X (**Supplementary Table 1A**)
Genes (33): ALDOC ANKRD2 ATP5MC1 AURKB BACH1 BARD1 BNIP3L BRCA1 CA12 CCNA1 CCNB1 CDK1 CHCHD5 COX7B CTBP1 DHFR2 DNAJC16 ENO3 GLRX3 GPX2 GPX8 GSTA4 IDH1 IDH2 INTS13 IPCEF1 KCNAB1 MICAL1 SELENOS SIRT5 SPAST TENT4A UPF1

Column: oncotarget-09-29162-s002.xlsx-TableS6E_Redox_proli_genesets-Unnamed_12
Caption: 13X sequence coverage for the normal sample, with a fragment coverage at approximately 21X (**Supplementary Table 1A**)
Genes (31): ANGPT2 ANXA1 ATP5MC2 AURKC BBS7 BIRC5 BRCA2 CA9 CCNB1 CCND1 CDK5RAP3 COA4 COX7B2 CTBP2 DHFR EGLN2 GAPDH GLRX5 GPX3 GSTK1 GSTM1 IDH3A KCNAB2 MGST3 MICAL2 MTRR PHF13 SIRT2 SIRT6 UBE2C ZPR1

Column: oncotarget-09-29162-s002.xlsx-TableS6E_Redox_proli_genesets-Unnamed_13
Caption: 13X sequence coverage for the normal sample, with a fragment coverage at approximately 21X (**Supplementary Table 1A**)
Genes (32): ANGPTL4 APEX1 ATP5MC3 BBS4 BCL7A BORA BRMS1L CCL2 CCNE1 CCNG2 CDC14A CDC25C CHEK1 COX10 COX8A CYB5R3 DPYD ERO1A GAPDHS GPX4 GRXCR1 GSTM2 GSTT1 IDH3B MICAL3 MPO QDPR SIRT7 SMC2 UBE2S VASN ZNF830

Column: oncotarget-09-29162-s002.xlsx-TableS6E_Redox_proli_genesets-Unnamed_14
Caption: 13X sequence coverage for the normal sample, with a fragment coverage at approximately 21X (**Supplementary Table 1A**)
Genes (30): ANXA1 APOA4 ATP5PD BCL2L1 BLM BRSK2 BUB1B CCNE2 CCNG2 CD99 CDK1 CHEK2 CLSPN COX11 COX8C DLD DUOX1 ERO1B GCK GPX5 GSR GSTM3 GSTZ1 IDH3G ME1 MTRR PRDX2 SMC4 SRD5A1 UXS1

Column: oncotarget-09-29162-s002.xlsx-TableS6E_Redox_proli_genesets-Unnamed_15
Caption: 13X sequence coverage for the normal sample, with a fragment coverage at approximately 21X (**Supplementary Table 1A**)
Genes (29): ANXA2 AQP1 ATP5ME BECN1 BRCA1 BTRC CBX5 CCNH CD99 CDK2 CDKN1A CLASP1 COX15 COXFA4 DTL ERP44 FASN GAPDH GPI GSR GSTK1 GSTM4 LTC4S MDH1 NADK PRDX4 PRODH TP53I3 TTN

Column: oncotarget-09-29162-s002.xlsx-TableS6E_Redox_proli_genesets-Unnamed_16
Caption: 13X sequence coverage for the normal sample, with a fragment coverage at approximately 21X (**Supplementary Table 1A**)
Genes (25): ABRAXAS1 ANXA5 ARG1 ATP5PF BIN3 BUB1 CALM1 CCNB2 CDC25A CDKN1A CITED2 CLASP2 COX18 FMO1 GAPDHS GCLC GSTM5 GSTO1 HK1 HMOX1 MDH2 MGST1 NADK2 PMPCB SELENOS

Column: oncotarget-09-29162-s002.xlsx-TableS6E_Redox_proli_genesets-Unnamed_17
Caption: 13X sequence coverage for the normal sample, with a fragment coverage at approximately 21X (**Supplementary Table 1A**)
Genes (25): ARHGAP5 ARL6IP5 ATP5MF BIRC5 BUB1B CALM2 CCNE1 CDC34 CDKN1B COL5A1 COX19 DCTN2 FANCI FMO2 GLRX GLUD1 GSTO2 GSTP1 HK2 HMOX2 MGST2 NNT OGDH TXNDC2 UGT1A1

Column: oncotarget-09-29162-s002.xlsx-TableS6E_Redox_proli_genesets-Unnamed_18
Caption: 13X sequence coverage for the normal sample, with a fragment coverage at approximately 21X (**Supplementary Table 1A**)
Genes (26): ARNT ARSL ATP5MG BRCA2 CALM3 CCP110 CDC45 COL5A1 CP CPAP CYBA DYNC1H1 FMO3 FOXN3 GLRX2 GLYR1 GSTT1 HK3 HP MGST3 NOX1 OGDHL PARPBP PDIA2 TXNRD1 UQCR10

Column: oncotarget-09-29162-s002.xlsx-TableS6E_Redox_proli_genesets-Unnamed_19
Caption: 13X sequence coverage for the normal sample, with a fragment coverage at approximately 21X (**Supplementary Table 1A**)
Genes (26): ART1 ATP5PO BMAL1 CCN2 CCNB1 CDC20 CDC6 CECR2 CHEK2 COX20 CP EML1 FMO4 FOXO4 GLRX3 GPD1 GSTZ1 HKDC1 HPX MIS18BP1 NUDT12 PC PDIA3 PRDX6 TXNRD2 UQCRB

Column: oncotarget-09-29162-s002.xlsx-TableS6E_Redox_proli_genesets-Unnamed_20
Caption: 13X sequence coverage for the normal sample, with a fragment coverage at approximately 21X (**Supplementary Table 1A**)
Genes (24): ABRAXAS2 ATF4 ATP6AP1 BACE2 CCNB2 CDC25A CDC7 CEP55 CNOT1 CTSD DDIT3 FMO5 FZR1 GLRX5 GPD1L IDH1 KNSTRN LDHA MT1A PCK1 PGD PTGES2 SCO1 UQCRC1

Column: oncotarget-09-29162-s002.xlsx-TableS6E_Redox_proli_genesets-Unnamed_21
Caption: 13X sequence coverage for the normal sample, with a fragment coverage at approximately 21X (**Supplementary Table 1A**)
Genes (24): ATP13A2 ATP6V0A1 BATF3 CCNH CDC25B CDCA5 CHMP4B CNOT10 CXCL12 EDN1 FLNA G6PD GPX1 GRHPR HMGA2 HROB LDHAL6A MGST2 MT2A PCK2 PGLS SCO2 SH3BGRL3 UQCRC2

Column: oncotarget-09-29162-s002.xlsx-TableS6E_Redox_proli_genesets-Unnamed_22
Caption: 13X sequence coverage for the normal sample, with a fragment coverage at approximately 21X (**Supplementary Table 1A**)
Genes (24): ATP2A2 ATP6V0A2 BCL2L1 CCNY CDCA3 CDK1 CIT CNOT2 CXCR4 EDN2 FIRRM GAPDH GOLGA2 GRXCR1 HADH LDHAL6B MAPKAPK2 MGST3 PDHA1 PGM2 PRDX1 SLC25A33 STAB1 UQCRFS1

Column: oncotarget-09-29162-s002.xlsx-TableS6E_Redox_proli_genesets-Unnamed_23
Caption: 13X sequence coverage for the normal sample, with a fragment coverage at approximately 21X (**Supplementary Table 1A**)
Genes (22): ATP6V0A4 ATP7A BCL2L2 CCP110 CDCA8 CDK2 CKAP2 CMSS1 CNOT3 CYP2S1 ENO1 GAPDHS GPSM2 GSR HADHA LDHB MRE11 PDHA2 PRDX2 PRDX5 STAB2 SURF1

Column: oncotarget-09-29162-s002.xlsx-TableS6E_Redox_proli_genesets-Unnamed_24
Caption: 13X sequence coverage for the normal sample, with a fragment coverage at approximately 21X (**Supplementary Table 1A**)
Genes (22): ATP6V0B BCL2 BHLHE40 CDC25A CDK1 CDK3 CEP126 CNOT4 CNTROB DDIT4 ENPEP GMDS HIBADH IL6 LDHC NBN PDHB PRDX3 RPE TMX1 TRMT9B TTC19

Column: oncotarget-09-29162-s002.xlsx-TableS6E_Redox_proli_genesets-Unnamed_25
Caption: 13X sequence coverage for the normal sample, with a fragment coverage at approximately 21X (**Supplementary Table 1A**)
Genes (20): ATP6V0C BHLHE41 BMP4 CCDC14 CDC25B CDK4 CNOT6 CUL7 EPAS1 GRHPR HPGD KRIT1 MAP10 MDH1 NEK11 PRDX4 RPIA SDHA TXN UQCC1

Column: oncotarget-09-29162-s002.xlsx-TableS6E_Redox_proli_genesets-Unnamed_26
Caption: 13X sequence coverage for the normal sample, with a fragment coverage at approximately 21X (**Supplementary Table 1A**)
Genes (22): ATP6V0D1 BIK BNIP3 CDC25C CDK6 CDKN1A CNOT6L DAPK3 EDN1 EPO GSR HSD11B2 KIF11 LTF MDH2 NEK6 PRDX6 SDHB SHPK SPDL1 TXN2 UQCR10

Column: oncotarget-09-29162-s002.xlsx-TableS6E_Redox_proli_genesets-Unnamed_27
Caption: 13X sequence coverage for the normal sample, with a fragment coverage at approximately 21X (**Supplementary Table 1A**)
Genes (22): ATP6V0D2 BIRC2 CCNA2 CDK1 CDK7 CDKN1B CNOT7 DCTN3 EGLN1 F3 H6PD HSD17B10 KIF23 NCF1 OGDH OSER1 PLK1 SCAF4 SDHC TALDO1 TXNDC12 UQCRB

Column: oncotarget-09-29162-s002.xlsx-TableS6E_Redox_proli_genesets-Unnamed_28
Caption: 13X sequence coverage for the normal sample, with a fragment coverage at approximately 21X (**Supplementary Table 1A**)
Genes (21): ATP6V0E1 BNIP3 CBX8 CCNE1 CDK14 CDKN1A CDKN2A CNOT8 DIAPH2 EGLN3 FGF3 HMGCR IDH1 KIF2A NCF2 OGDHL PLK5 SDC4 SDHD TKT TXNDC2

Column: oncotarget-09-29162-s002.xlsx-TableS6E_Redox_proli_genesets-Unnamed_29
Caption: 13X sequence coverage for the normal sample, with a fragment coverage at approximately 21X (**Supplementary Table 1A**)
Genes (21): ATP6V0E2 BNIP3L CCL5 CCNF CDK2 CDKN1B CDKN2C CRADD ECT2 ENG FLT1 IDH1 IDH2 KIF3B NCF4 PDHA1 RBBP8 SOD1 SUCLA2 TP53I3 TXNDC8

Column: oncotarget-09-29162-s002.xlsx-TableS6E_Redox_proli_genesets-Unnamed_30
Caption: 13X sequence coverage for the normal sample, with a fragment coverage at approximately 21X (**Supplementary Table 1A**)
Genes (21): ATP6V1A BPI CCNA2 CD55 CDK5RAP2 CDKN2A CDKN3 DGKZ ENO1 ESPL1 FOS IDH3A KCNAB1 KIF4A NFE2L2 PDHA2 SOD2 SUCLG1 SYF2 TPI1 TXNL1

Column: oncotarget-09-29162-s002.xlsx-TableS6E_Redox_proli_genesets-Unnamed_31
Caption: 13X sequence coverage for the normal sample, with a fragment coverage at approximately 21X (**Supplementary Table 1A**)
Genes (20): ATP6V1B1 BTG1 CCS CDC45 CDK7 CDKN2C CENPE E2F1 EPO FMN2 FTL IDH3B KIF4B ME1 NME9 PDHB SOD3 SUCLG2 TAOK1 TXNRD1

Column: oncotarget-09-29162-s002.xlsx-TableS6E_Redox_proli_genesets-Unnamed_32
Caption: 13X sequence coverage for the normal sample, with a fragment coverage at approximately 21X (**Supplementary Table 1A**)
Genes (18): ATP6V1B2 CD36 CDC6 CDKN1A CDKN2D CENPM E2F4 ETS1 GAPDH GTPBP8 IDH3G KIFC1 MTHFR NNT PFKFB1 TAOK2 TXN TXNRD3

Column: oncotarget-09-29162-s002.xlsx-TableS6E_Redox_proli_genesets-Unnamed_33
Caption: 13X sequence coverage for the normal sample, with a fragment coverage at approximately 21X (**Supplementary Table 1A**)
Genes (18): ATP6V1C1 CDC7 CDK1 CDKN2B CDKN3 CHEK1 E2F7 FECH HDAC9 HILPDA INCENP KPNB1 LDHA MTRR NOS1 PFKL TAOK3 TXN2

Column: oncotarget-09-29162-s002.xlsx-TableS6E_Redox_proli_genesets-Unnamed_34
Caption: 13X sequence coverage for the normal sample, with a fragment coverage at approximately 21X (**Supplementary Table 1A**)
Genes (18): ATP6V1C2 CA12 CDCA2 CDK2 CDT1 CHEK2 CPAP EP300 FN1 HGF IST1 LDHB MAP4 NDOR1 NOS2 PFKM TXNIP UIMC1

Column: oncotarget-09-29162-s002.xlsx-TableS6E_Redox_proli_genesets-Unnamed_35
Caption: 13X sequence coverage for the normal sample, with a fragment coverage at approximately 21X (**Supplementary Table 1A**)
Genes (17): ATP6V1D CA9 CDCA5 CEP135 CHD6 CIT CRLF3 FBXO31 FURIN HIF1A JTB MAP9 MDH1 NNT NOS3 PFKP TXNRD1

Column: oncotarget-09-29162-s002.xlsx-TableS6E_Redox_proli_genesets-Unnamed_36
Caption: 13X sequence coverage for the normal sample, with a fragment coverage at approximately 21X (**Supplementary Table 1A**)
Genes (17): ATP6V1E1 CALD1 CELSR2 CEP152 CKS1B CPEB2 CUL1 GADD45A GAPDH HK1 ME1 MYBL2 NOS1 P4HB PGAM1 TXNRD2 WASHC5

Column: oncotarget-09-29162-s002.xlsx-TableS6E_Redox_proli_genesets-Unnamed_37
Caption: 13X sequence coverage for the normal sample, with a fragment coverage at approximately 21X (**Supplementary Table 1A**)
Genes (17): ATP6V1E2 CCNG2 CENPE CEP164 CKS2 CRYGD CUL2 GIGYF2 GPI HK2 KIF13A ME2 NDC80 NOS2 PDIA2 PGAM2 XDH

Column: oncotarget-09-29162-s002.xlsx-TableS6E_Redox_proli_genesets-Unnamed_38
Caption: 13X sequence coverage for the normal sample, with a fragment coverage at approximately 21X (**Supplementary Table 1A**)
Genes (16): ATP6V1F CCT6A CENPF CEP192 CSE1L CUL3 CYP1B1 GML GPX3 HMOX1 KIF20A ME3 NEK2 NOS3 PDIA3 PGAM4

Column: oncotarget-09-29162-s002.xlsx-TableS6E_Redox_proli_genesets-Unnamed_39
Caption: 13X sequence coverage for the normal sample, with a fragment coverage at approximately 21X (**Supplementary Table 1A**)
Genes (16): ATP6V1G1 CD99 CENPI CEP250 CTCF CUL4A DHRS2 GTSE1 HK1 IGF2 KIF23 NDUFS2 NLRC4 NOX1 PDIA4 PGK1

Column: oncotarget-09-29162-s002.xlsx-TableS6E_Redox_proli_genesets-Unnamed_40
Caption: 13X sequence coverage for the normal sample, with a fragment coverage at approximately 21X (**Supplementary Table 1A**)
Genes (16): ATP6V1G2 CDK1 CENPN CEP290 CTPS1 CUL5 DIABLO HK2 IGFBP1 KIF4A MDM2 NDUFV1 NOX5 OFD1 PDIA5 PGK2
